Gene lists read by software from the paper's tables and supplementary files (Rummagene). Names were converted to human gene symbols, whatever the organism studied; row order is not kept.

Genes (11): CGB5, PLCL1, MATN3, ADRA1B, SERPINE1, RNF43, APOD, RGS2, CST6, SLC7A2, CYTL1
Column: 41598_2022_Article_15854.nxml--Gene
Caption: (Fig. 5B and C). In total, 11 optimal genes (CYTL1, PLCL1, CGB5, ADRA1B, APOD, RGS**2**)  Correlation coefficients of 11 optimal genes in necroptosis-related prognostic signatureCYTL1PLCL1CGB5ADRA1BAPODRGS2CST6MATN3RNF43SLC7A2SERPINE1

Paper: PMC9345982
